Paper: PMC7487703
Source: Rummagene, which extracts columns of genes from supplementary tables. Genes are given as human symbols even where the study used another organism, and not in the table's order.

Column: 12863_2020_Article_911.nxml--Abbreviation
Caption: The defined critical region harbours 2**1**  Protein coding genes situated within the 1.3 Mb critical region. An asterisk (*) highlights genes previously associated with, or within a gene family associated with retinal degeneration in humansAB13BPIMPG2*SENP7TRMT10CPCNPZBTB11CEP97*NXPE3NFKBIZZPLD1N/A; no human orthologueRPL24
Genes (8): TRMT10C, SENP7, ZPLD1, ZBTB11, PCNP, NFKBIZ, RPL24, NXPE3

Column: 12863_2020_911_MOESM1_ESM.docx-0-Gene_involved
Caption: Genotypes of 25 previously published retinal mutations (Supplementary Table **1**)  Additional file 1: Supplementary Table 1. (A) PCR primers used for sequencing amplicons of 18 known canine retinal mutations in the PRA-affected LA sent for WGS. (B) PCR primers used for genotyping seven known canine retinal mutations in the PRA-affected LA sent for WGS (by PCR followed by amplified fragment length polymorphism (AFLP) analysis or by visualisation of PCR product on an agarose gel). Supplementary Table 2. Multiplex PCR amplification using pooled primers. Supplementary Table 3. Thermal cycling conditions for multiplex PCR amplification using pooled primers. Supplementary Table 4. Reaction for IMPG2 LINE-1 insertion amplification for size determination. Supplementary Table 5. Thermal cycling conditions to amplify IMPG2 LINE-1 insertion. Supplementary Table 6. Primer sequences to amplify candidate variant regions. Supplementary Table 7. Amplification of IMPG2 LINE-1 insertion for amplified fragment length polymorphism analysis. Supplementary Table 8. Thermal cycling conditions for amplification of IMPG2 LINE-1 insertion for amplified fragment length polymorphism analysis. Supplementary Table 9. Breed names for 447 dogs of 123 breeds that were screened for the IMPG2 LINE-1 insertion. Supplementary Table 10. Forty-two transcription factor binding site predictions from MatInspector in eye tissue within 150 bp upstream and downstream of the IMPG2 LINE-1 breakpoints. Five of these are bicoid-like homeodomain transcription factors (highlighted in orange) and are specific to photoreceptor cells in the retina. Supplementary Figure 1. A multi-dimensional scaling plot to determine relatedness between the case and control sample sets showed a similar distribution of 15 cases and 27 controls analysed in the GWAS. Supplementary Figure 2. (A) The quantile-quantile (Q-Q) plot of the expected and observed –log10 p values generated from PLINK derived a genomic inflation factor, lambda (λ) =1.36. (B) The Q-Q plot after correcting for population stratification using EMMAX showed a decreased inflation factor, λ =1.02. Supplementary Figure 3. A schematic diagram showing genotypes for four variants across 18 PRA-affected (A1–18) LA and 41 PRA-unaffected (C1–41) LA: homozygous alternate allele (coloured pink), homozygous wild type/reference allele (coloured yellow) or heterozygous (coloured pink and yellow). Supplementary Figure 4. The distribution of the random sample sets mean pairwise kinships (blue histogram), and the AHT PRA4 DNA tested sample set (red dotted line). Supplementary Figure 5. (A-C) Histograms showing the proportion of pairwise relationships across the random sample sets and the AHT PRA4 DNA tested subset; (D) Pedigree drawing of the 16 outliers belonging to two distinct families: circle = female, square = male, diamond = unknown, shaded diamond = not included in our data set. Supplementary Figure 6. (A) Multi-dimensional scaling plot to determine relatedne [...]
Genes (19): CCDC66, CNGB1, PRCD, STK38L, PDE6A, PDC, CNGB3, RPGRIP1, RPE65, NPHP4, TTC8, CNGA1, PDE6B, SLC4A3, ADAM9, MAP9, FAM161A, CNGA3, RHO

Column: 12863_2020_911_MOESM1_ESM.docx-0-Gene_involved_1
Genes (13): PDE6A, RPE65, PRCD, SLC4A3, TTC8, CNGB3, CNGA1, RHO, CNGA3, PDE6B, CNGB1, CCDC66, PDC
